Paper: PMC6995014
Source: Rummagene, which extracts columns of genes from supplementary tables. Genes are given as human symbols even where the study used another organism, and not in the table's order.

Column: pnas.1911785117.sd09.xlsx-Supplementary_Data_9_Shotgun_Pr-Gene_names
Genes (190): A1BG A2M ACRV1 AFM AGT AHSG ALB AMBP ANXA5 APCS APOA1 APOA2 APOA4 APOB APOC1 APOC2 APOC3 APOC4 APOD APOE APOF APOH APOL1 APOM ARHGDIA ARSB ATP6V1C1 AZGP1 B2M BCHE BTD C16orf46 C1QA C1QB C1QC C1R C1S C2 C3 C4A C4B C4BPA C4BPB C5 C6 C7 C8A C8B C8G C9 CD5L CELSR2 CFB CFH CFHR1 CFI CLEC3B CLU CNDP1 CP CPB2 CPN1 CPN2 CPQ CTSB CTSD CTSF CTTN DBH DBI ECM1 EFEMP1 ENPP5 EPS8L3 F11 F12 F13A1 F13B F2 F9 FABP3 FBLN1 FBLN5 FCN3 FGA FGB FGG FN1 GABRB2 GC GGCT GMFB GNPNAT1 GNS GPLD1 GPX3 GSN GSTM1 GSTM2 GSTM3 GSTM5 GSTP1 HBA1 HBB HGFAC HNRNPM HP HPR HPX HRG HRNR HSPA2 HSPA5 HSPA8 HYDIN IGFALS IGL ITGB4 ITIH1 ITIH2 ITIH3 ITIH4 ITLN1 JCHAIN KLKB1 KNG1 KRT1 KRT10 KRT2 KRT5 KRT9 LCP1 LGALS3BP LPA LRG1 LUM LZTS1 MASP1 MDH2 NIPSNAP3A NUDC ORM1 ORM2 OXER1 PABPN1 PARK7 PCDHB9 PCNX1 PEBP1 PGLYRP2 PLD3 PLG PON1 PON3 PRDX1 PRG4 PROS1 PRSS1 PZP RBP4 RGN RGS2 RIDA S100A9 SAA1 SAA4 SBSN SELENOP SERPINA1 SERPINA3 SERPINA4 SERPINA5 SERPINA6 SERPINA7 SERPINC1 SERPIND1 SERPINF1 SERPINF2 SERPING1 SOD1 TALDO1 TEX2 TF TTR TXN USP28 VILL VTN VWF ZNF226
